Paper: PMC12812103
Gene lists read by software from the paper's tables and supplementary files (Rummagene). Names were converted to human gene symbols, whatever the organism studied; row order is not kept.

Column: 401_2025_Article_2972.nxml-Table_1-Gene
Genes (38): APC ATM BRCA2 BRIP1 CDH1 CDKN2A COL7A1 CTNND1 DICER1 DIS3L2 EGFR EPCAM ERCC2 ERCC3 ERCC5 FAH FANCA FLCN GATA2 GBA1 GJB2 HMBS IFIH1 KAT5 MUTYH MYO7A NF2 PCYT1A PMS2 POLE SAMHD1 SDHA SLC25A13 SLC4A7 TFAP2E TP53 TRPM1 WDR7

Column: 401_2025_2972_MOESM1_ESM.pdf-1-Unnamed_1
Genes (7): APC ATM BRCA2 BRIP1 COL7A1 GBA1 SLC4A7

Column: 401_2025_2972_MOESM1_ESM.pdf-2-Unnamed_1
Genes (12): CDH1 CDKN2A CTNND1 DICER1 DIS3L2 EGFR EPCAM ERCC2 ERCC3 ERCC5 FAH FANCA

Column: 401_2025_2972_MOESM1_ESM.pdf-3-FLCN
Genes (11): GBA1 GJB2 HMBS IFIH1 KAT5 MUTYH MYO7A NF2 PCYT1A PMS2 TRPM1

Column: 401_2025_2972_MOESM1_ESM.pdf-4-Unnamed_1
Genes (8): GATA2 POLE SAMHD1 SDHA SLC25A13 TFAP2E TP53 WDR7

Column: 401_2025_2972_MOESM1_ESM.pdf-10-Unnamed_0
Genes (9): BRCA2 CFTR MAP3K20 MYO1G PHYH SERPINA3 TG TMC1 TRMT5

Column: 401_2025_2972_MOESM1_ESM.pdf-12-Gene
Genes (16): APC ATM BRCA1 BRCA2 BRIP1 CDKN2A CHEK2 ERCC2 ERCC5 FLCN MUTYH NF1 PMS2 POLE SDHA TP53
